Paper: PMC13570918
Gene lists read by software from the paper's tables and supplementary files (Rummagene). Names were converted to human gene symbols, whatever the organism studied; row order is not kept.

Column: v1.xml-Table_2-Gene
Genes (13): SCN10A, CACNA1B, CACNA1E, ATP13A4, CACNA1D, ATP10A, KCNJ10, CACNB2, ATP7B, SCN9A, CACNA1I, KCNT2, CACNA1C

Column: v1.xml-Table_3-Gene
Genes (8): DAGLB, SYT9, SV2C, KIF17, CHAT, UNC13B, SNCAIP, NRG1

Column: 415_2026_14139_MOESM5_ESM.xlsx-Burden_Analysis-Investigating_genetic_susceptibility_to_concussion_through_rare_variants_in_ion_channel_and_neurotransmission_genes
Genes (16): CACNA1C, ATP10A, SCN10A, CACNA1B, KCNJ10, SCN8A, CACNA1A, CACNA1D, ATP7B, ATP13A4, KCNT2, CACNA1I, CACNB2, SCN9A, SCN1A, CACNA1E
